Gene lists read by software from the paper's tables and supplementary files (Rummagene). Names were converted to human gene symbols, whatever the organism studied; row order is not kept.

Genes (34): MYD88 EP300 NOTCH2 DUSP2 KMT2A EZH2 IGLL5 KMT2D MEF2B NOTCH1 BCL6 PRDM1 IRF4 MYC PIM1 TCF3 MFHAS1 CD79B TP53 H1-2 B2M GNA13 CARD11 BCL2 CIITA ID3 STAT6 SOCS1 FOXO1 TNFAIP3 CD58 CD79A TNFRSF14 CREBBP
Column: 2020_263194_ROSSI_TAB3_SUPPL.xls-Table_S3-Gene

Paper: PMC8719066
